Paper: PMC12317381 (part 2 of 5)
Gene lists read by software from the paper's tables and supplementary files (Rummagene). Names were converted to human gene symbols, whatever the organism studied; row order is not kept.

Column: CAS-116-2317-s002.xlsx-Table_S1_Gene_Effect-Unnamed_12
Genes (889): AAMP AARS1 ABCB7 ABCE1 ABCF1 ABT1 ACSL3 ACTL6A ACTR10 ACTR1A AFG2B AFG3L2 AHCTF1 AIRIM AK6 ALDOA ALG11 ALG2 ALYREF ANAPC1 ANAPC10 ANAPC2 ANAPC4 ANAPC5 ANKLE2 AQR ARCN1 ARIH1 ARL2 ARMC7 ATP2A2 ATP5F1E ATP5MF ATP6V0C ATP6V0D1 ATP6V1A ATP6V1B2 ATP6V1E1 ATP6V1F ATR AURKA AURKB BANF1 BCAS2 BCL2L1 BIRC5 BMS1 BOP1 BRD4 BRF1 BRF2 BRIX1 BUB1B BUB3 BUD23 BUD31 BYSL CAPZB CARS1 CCNA2 CCNB1 CCND1 CCNH CCNK CCT2 CCT3 CCT4 CCT5 CCT6A CCT7 CCT8 CDAN1 CDC123 CDC16 CDC20 CDC23 CDC27 CDC37 CDC42 CDC45 CDC5L CDC6 CDC7 CDC73 CDCA8 CDK1 CDK4 CDK7 CDK9 CDT1 CEBPZ CENATAC CENPC CENPK CENPM CENPN CENPW CFAP298 CFL1 CHAF1B CHCHD4 CHEK1 CHERP CHMP2A CHMP4B CHMP6 CIAO2B CIAO3 CINP CKAP5 CLNS1A CLP1 CLTC COPA COPB1 COPB2 COPS4 COPS5 COPZ1 CPSF1 CPSF2 CPSF3 CPSF4 CRCP CRNKL1 CSE1L CSNK2B CSTF3 CTCF CTDP1 CTNNBL1 CTR9 CUL3 CWC22 DAD1 DARS1 DBF4 DBR1 DCTN2 DCTN5 DCTN6 DDB1 DDX10 DDX18 DDX20 DDX21 DDX23 DDX27 DDX41 DDX47 DDX49 DDX54 DDX55 DDX56 DDX59 DDX6 DHDDS DHX15 DHX16 DHX33 DHX37 DHX8 DMAP1 DNAAF10 DNAJC17 DNM2 DONSON DPAGT1 DPH3 DTL DTYMK DUT DYNC1H1 DYNC1I2 DYNLRB1 ECD EEF2 EFTUD2 EIF1AD EIF2B2 EIF2B3 EIF2B4 EIF2B5 EIF2S1 EIF2S2 EIF2S3 EIF3A EIF3B EIF3D EIF3E EIF3F EIF3G EIF3I EIF3M EIF4A1 EIF4A3 EIF4E EIF4G1 EIF5A EIF6 ELL ELOB ELOC ELP1 ELP3 ELP6 EPRS1 ERCC2 ERCC3 ERH ESPL1 ESS2 ETF1 EWSR1 EXOSC2 EXOSC3 EXOSC4 EXOSC6 EXOSC8 EXOSC9 FARSB FAU FBXO5 FCF1 FDXR FEN1 FIP1L1 FNTA FSAF1 FTSJ3 GAPDH GARS1 GEMIN5 GEMIN6 GINS1 GINS2 GINS3 GINS4 GNL3 GNL3L GOSR2 GPN1 GPN2 GPN3 GPX4 GRPEL1 GTF2A2 GTF2B GTF2E1 GTF2E2 GTPBP4 GUK1 H2AC15 H2AX H2AZ1 H2BC11 H2BC13 H2BC15 H2BC4 H2BC5 H2BC6 H2BC9 HARS1 HAUS1 HAUS3 HAUS4 HAUS5 HAUS6 HAUS7 HCFC1 HEATR1 HINFP HMGCS1 HNRNPC HNRNPH1 HNRNPK HNRNPL HNRNPM HNRNPU HSPA8 HSPA9 HSPD1 HSPE1 HYOU1 IARS1 IARS2 IFITM3 IGBP1 IK IMP3 INCENP INTS11 INTS2 INTS3 INTS8 INTS9 IPO11 IPO13 ISCA2 ISCU ISG20L2 KANSL2 KARS1 KAT8 KCMF1 KDM8 KIF11 KIF18A KIF23 KIN KPNB1 KRR1 KRTAP4-2 KTI12 LARS1 LARS2 LAS1L LONP1 LRR1 LSG1 LSM2 LSM3 LSM4 LSM5 LSM7 LSM8 LTO1 LUC7L3 LYRM4 MAD2L1 MAD2L2 MAGOH MAK16 MARS1 MARS2 MASTL MAT2A MAX MCL1 MCM2 MCM3AP MCM4 MCM5 MCM7 MDN1 MED11 MED14 MED18 MED20 MED22 MED27 MED28 MED29 MED30 MED31 MED4 MED6 MED8 METTL16 METTL17 MFAP1 MIS12 MMS22L MPHOSPH10 MRPL4 MRPL41 MRPL45 MRPL49 MRPL57 MRPL9 MRPS14 MRPS21 MRPS23 MRPS34 MSTO1 MTBP MTOR MTREX MYC MZT1 NAA10 NAA15 NAA50 NAPA NARS1 NAT10 NCAPD2 NCAPG NCAPH NCBP1 NCBP2 NDC80 NDUFAF8 NEDD1 NEDD8 NELFB NFS1 NHP2 NIFK NIP7 NIPBL NMD3 NOC4L NOL10 NOL6 NOL7 NOP10 NOP16 NOP53 NOP56 NOP58 NPAT NPLOC4 NRBP1 NRDE2 NRF1 NSA2 NSF NSL1 NSMCE3 NUBP1 NUDT21 NUF2 NUP107 NUP133 NUP160 NUP205 NUP214 NUP62 NUP85 NUP88 NUP93 NUS1 NUTF2 NVL NXF1 OGT ORC1 ORC6 OSGEP PABPC1 PABPN1 PAFAH1B1 PAK1IP1 PAM16 PAXBP1 PCBP1 PCBP2 PCID2 PCNA PDCD11 PDCD2 PDCD6IP PDRG1 PELO PELP1 PES1 PFDN2 PFDN6 PFN1 PGS1 PHAX PHB1 PHB2 PHF5A PKM PKMYT1 PLK1 PLK4 PLRG1 PMF1 PMPCA PMPCB PNN PNO1 POLA2 POLD1 POLD2 POLD3 POLE POLE2 POLR1A POLR1B POLR1C POLR1E POLR1F POLR1H POLR2B POLR2C POLR2E POLR2F POLR2G POLR2H POLR2I POLR2K POLR2L POLR3A POLR3B POLR3C POLR3F POLR3H POLR3K POP1 POP4 POP5 POP7 PPA1 PPAN PPP1CB PPP1R10 PPP1R11 PPP1R12A PPP1R8 PPP4C PPWD1 PRC1 PREB PRELID1 PRELID3B PRIM1 PRMT1 PRMT5 PRPF19 PRPF31 PRPF38A PRPF38B PRPF4 PRPF6 PRPF8 PSMA1 PSMA2 PSMA3 PSMA4 PSMA5 PSMA6 PSMA7 PSMB1 PSMB2 PSMB3 PSMB4 PSMB5 PSMB6 PSMB7 PSMC1 PSMC2 PSMC3 PSMC4 PSMC5 PSMC6 PSMD11 PSMD12 PSMD14 PSMD2 PSMD3 PSMD4 PSMD6 PSMD7 PSMG2 PSMG3 PSMG4 PTPN23 PUF60 PWP2 QARS1 RABGGTA RABGGTB RACGAP1 RACK1 RAD21 RAD51 RAD9A RAE1 RAN RANGAP1 RBBP4 RBM14 RBM17 RBM22 RBM25 RBM39 RBM8A RBMX RBX1 RCC1 RFC2 RFC3 RFC4 RFC5 RIOK1 RIOK2 RMP64 RNF8 RNGTT RNMT RNPC3 RNPS1 ROMO1 RPA1 RPA2 RPA3 RPAP1 RPF1 RPF2 RPL10A RPL11 RPL12 RPL13 RPL14 RPL17 RPL18 RPL18A RPL19 RPL23 RPL24 RPL26 RPL27 RPL27A RPL28 RPL3 RPL30 RPL31 RPL32 RPL35 RPL36 RPL37 RPL37A RPL38 RPL4 RPL5 RPL7 RPL7A RPL8 RPL9 RPLP0 RPLP1 RPLP2 RPN1 RPP14 RPP21 RPRD1B RPS11 RPS12 RPS13 RPS14 RPS15 RPS15A RPS16 RPS17 RPS18 RPS19 RPS20 RPS21 RPS23 RPS25 RPS27A RPS28 RPS29 RPS3 RPS3A RPS4X RPS5 RPS6 RPS7 RPS8 RPS9 RRM1 RRM2 RRP12 RRP9 RRS1 RSL1D1 RSL24D1 RTF1 RTF2 RUVBL1 RUVBL2 SACM1L SAE1 SAP30BP SARS1 SART3 SBDS SBNO1 SCAP SCFD1 SDAD1 SDE2 SEC13 SEC61A1 SEC61G SEH1L SENP6 SEPSECS SETDB1 SF1 SF3A1 SF3A2 SF3A3 SF3B1 SF3B2 SF3B3 SF3B4 SF3B5 SF3B6 SFPQ SGO1 SKA3 SKP1 SLC25A26 SLC35B1 SLC39A7 SLC7A6OS SMC1A SMC2 SMC3 SMU1 SNAPC1 SNAPC2 SNAPC3 SNAPC4 SNAPC5 SNRNP200 SNRNP25 SNRNP27 SNRNP35 SNRNP40 SNRPA1 SNRPB SNRPC SNRPD1 SNRPD2 SNRPE SNRPF SNRPG SNU13 SNUPN SNW1 SOD1 SON SPC24 SPC25 SPCS3 SPDL1 SPOUT1 SRBD1 SRCAP SRF SRFBP1 SRP19 SRP54 SRP68 SRP72 SRP9 SRSF1 SRSF11 SRSF2 SRSF3 SRSF7 SS18L2 SSRP1 SSU72 STX18 STX5 SUPT16H SUPT5H SUPT6H SYMPK SYS1 TAF1C TAMM41 TANGO6 TARS1 TARS2 TBCA TBCB TBCD TBL3 TCP1 TERF2 TFB2M THAP1 THOC1 THOC2 THOC3 THOC5 THOC7 TICRR TIMCC TIMM10 TIMM13 TINF2 TIPIN TNPO3 TOMM22 TOMM40 TONSL TOP1 TOP2A TOP3A TOPBP1 TP53RK TPI1 TPX2 TRA2B TRAPPC1 TRAPPC11 TRAPPC3 TRAPPC8 TRMT112 TRRAP TSEN54 TSG101 TSLIG1 TSR1 TSR2 TTC27 TUBA1B TUBB TUBG1 TUBGCP3 TUBGCP4 TUBGCP5 TUT1 TXN TXNL4A TXNRD1 U2AF1 U2AF2 U2SURP UBA1 UBA2 UBA52 UBE2I UBE2L3 UBE2N UBL5 UBTF UFD1 UPF2 URB1 URB2 URI1 USP36 USP39 USPL1 UTP11 UTP15 UTP20 UTP25 UTP4 UTP6 UXT VARS1 VCP VIRMA VPS18 VPS25 VPS28 WBP11 WDHD1 WDR1 WDR12 WDR18 WDR3 WDR33 WDR43 WDR46 WDR5 WDR55 WDR7 WDR74 WDR75 WDR77 WDR82 WEE1 XAB2 XPO1 XRCC5 XRCC6 XRN1 YARS1 YARS2 YBX1 YJU2 YKT6 ZBTB11 ZMAT2 ZNHIT2 ZPR1

Column: CAS-116-2317-s002.xlsx-Table_S1_Gene_Effect-Unnamed_14
Genes (866): AAMP AARS1 ABCB7 ABCE1 ABT1 ACIN1 ACTL6A ACTR10 ACTR1A ACTR2 ACTR6 AFG3L2 AHCTF1 AIRIM ALDOA ALG1 ALG11 ALG13 ALG14 ALG2 ALYREF ANAPC1 ANAPC10 ANAPC11 ANAPC5 ANKLE2 AP2M1 AQR ARCN1 ARFRP1 ARIH1 ARL2 ARMC7 ATP2A2 ATP5F1B ATP5F1E ATP5MF ATP6AP2 ATP6V0C ATP6V0D1 ATP6V1A ATP6V1B2 ATP6V1C1 ATP6V1D ATP6V1E1 ATP6V1F ATP6V1G1 ATR AURKA AURKB BANF1 BIRC5 BOP1 BPTF BRF1 BRF2 BTF3 BUB1B BUB3 BUD13 BUD23 BUD31 BYSL CACTIN CARS1 CCNA2 CCND1 CCNH CCNK CCT2 CCT3 CCT4 CCT5 CCT6A CCT8 CDC123 CDC16 CDC20 CDC23 CDC26 CDC27 CDC45 CDC5L CDC6 CDC7 CDC73 CDCA8 CDK1 CDK4 CDK7 CDK9 CDT1 CEBPZ CENATAC CENPA CENPK CENPN CENPW CFAP298 CHAF1B CHEK1 CHERP CHMP2A CHMP6 CIAO1 CIAO2B CIAO3 CINP CKAP5 CLNS1A CLP1 COPA COPB1 COPB2 COPE COPS2 COPS4 COPS5 COPZ1 COX17 CPSF2 CPSF3 CPSF4 CRCP CRNKL1 CSE1L CSNK1A1 CSTF3 CTCF CTDP1 CTR9 CWC22 CWF19L2 DAD1 DAP3 DARS1 DBF4 DBR1 DCLRE1B DCTN2 DCTN4 DCTN5 DCTN6 DDB1 DDX10 DDX18 DDX20 DDX21 DDX23 DDX27 DDX41 DDX46 DDX47 DDX49 DDX52 DDX54 DDX55 DDX56 DDX59 DHDDS DHX15 DHX16 DHX33 DHX37 DHX8 DIMT1 DKC1 DMAP1 DNAJA3 DNAJC17 DNAJC9 DNM2 DONSON DPAGT1 DSN1 DTL DTYMK DUT DYNC1H1 DYNC1I2 DYNLL1 DYNLRB1 EAPP EBNA1BP2 ECD ECT2 EEF1B2 EEF1G EEF2 EFL1 EFTUD2 EIF1 EIF1AX EIF2B3 EIF2B4 EIF2B5 EIF2S1 EIF2S2 EIF2S3 EIF3A EIF3B EIF3D EIF3E EIF3F EIF3G EIF3I EIF3M EIF4A1 EIF4A3 EIF4E EIF4G1 EIF5 EIF5A EIF6 ELOB ELOC EPRS1 ERCC2 ERCC3 ERH ESPL1 ETF1 EWSR1 EXOSC2 EXOSC3 EXOSC6 FAM133B FARSA FARSB FAU FBXO5 FCF1 FIP1L1 FSAF1 FTSJ3 GAPDH GARS1 GEMIN5 GEMIN6 GGPS1 GGTLC2 GINS1 GINS2 GINS4 GMPS GNL2 GNL3L GPN1 GPN2 GRB2 GRPEL1 GRWD1 GSPT1 GTF2A2 GTF2B GTF2E1 GTF2E2 GTF2H3 GTPBP4 GUK1 H2AC12 H2AC15 H2AC16 H2BC11 H2BC13 H2BC15 H2BC4 H2BC6 H2BC9 H3-3A HARS1 HAUS1 HAUS3 HAUS4 HAUS6 HAUS7 HCFC1 HEATR1 HINFP HMGA1 HMGCS1 HNRNPC HNRNPK HNRNPL HSPA9 HSPD1 HSPE1 HYOU1 IARS1 IFITM3 IGBP1 IK INCENP INTS1 INTS11 INTS3 INTS7 INTS8 INTS9 IPO11 IPO13 IPO7 ISCU ISG20L2 KANSL1 KANSL2 KARS1 KAT8 KIF11 KIF18A KIF23 KIN KNL1 KPNB1 KRI1 KRR1 KRTAP4-2 LAMTOR3 LARS1 LONP1 LRR1 LSM2 LSM3 LSM4 LSM5 LSM6 LSM7 LSM8 LTO1 LUC7L3 LYRM4 MAD2L1 MAD2L2 MAGOH MAK16 MARS1 MASTL MAT2A MAX MCM2 MCM3AP MCM4 MCM5 MCM7 MDM2 MED11 MED14 MED20 MED21 MED22 MED27 MED28 MED30 MED31 MED4 MED6 MED7 MED8 MEPCE METAP1 METTL14 METTL16 MFAP1 MIS12 MIS18BP1 MMS22L MPHOSPH10 MRPL45 MRPS21 MTBP MTREX MYC MZT1 NAA10 NAA15 NAA50 NAPA NARS1 NAT10 NCAPD2 NCAPG NCAPG2 NCAPH2 NCBP1 NCBP2 NDC80 NDOR1 NDUFB10 NEDD1 NEDD8 NELFB NFS1 NFYB NIFK NIP7 NKAP NMD3 NOB1 NOL10 NOL6 NOL8 NOP10 NOP14 NOP2 NOP56 NOP58 NPAT NPLOC4 NRBP1 NRDE2 NRF1 NSA2 NSF NSL1 NUCLEOLIN NUDT21 NUF2 NUP107 NUP133 NUP205 NUP214 NUP43 NUP85 NUP88 NUP93 NUTF2 NVL OGT ORC6 OSGEP PABPC1 PAFAH1B1 PAM16 PAXBP1 PCBP1 PCBP2 PCF11 PCNA PCYT1A PDCD2 PDPK1 PDRG1 PES1 PFDN2 PFDN5 PFDN6 PGGT1B PGK1 PHB1 PHB2 PHF5A PLK1 PLK4 PLRG1 PMPCA PMPCB PNN PNPT1 POLA2 POLD1 POLD3 POLE POLE2 POLR1A POLR1B POLR1C POLR1F POLR2B POLR2C POLR2D POLR2E POLR2F POLR2G POLR2H POLR2I POLR2K POLR2L POLR3A POLR3B POLR3C POLR3F POLR3H POLR3K POP1 POP5 PPA1 PPAN PPIL2 PPP1CB PPP1R11 PPP1R8 PPP2CA PPP4C PPWD1 PRC1 PREB PRELID1 PRELID3B PRIM1 PRPF19 PRPF31 PRPF38A PRPF38B PRPF4 PRPF40A PRPF6 PRPF8 PSMA1 PSMA2 PSMA3 PSMA4 PSMA5 PSMA6 PSMA7 PSMB1 PSMB2 PSMB3 PSMB4 PSMB5 PSMB6 PSMB7 PSMC2 PSMC3 PSMC4 PSMC5 PSMC6 PSMD1 PSMD11 PSMD12 PSMD13 PSMD14 PSMD2 PSMD3 PSMD4 PSMD6 PSMD7 PSMG2 PSMG4 PUF60 PWP2 QARS1 RAB10 RABGGTA RABGGTB RAC1 RACGAP1 RACK1 RAD17 RAD21 RAD51 RAE1 RAN RANGAP1 RBBP4 RBM14 RBM17 RBM22 RBM39 RBM8A RBMX RBX1 RCC1 RFC2 RFC4 RFC5 RINT1 RIOK2 RMP64 RNF113A RNGTT RNPC3 RNPS1 RPA1 RPA2 RPA3 RPAIN RPAP1 RPAP3 RPF1 RPF2 RPL10A RPL11 RPL12 RPL13 RPL14 RPL17 RPL18 RPL18A RPL19 RPL23 RPL24 RPL26 RPL27 RPL27A RPL3 RPL30 RPL31 RPL32 RPL35 RPL36 RPL36AL RPL37 RPL37A RPL38 RPL4 RPL5 RPL7 RPL7A RPL8 RPL9 RPLP0 RPLP1 RPP14 RPP21 RPP40 RPS11 RPS12 RPS14 RPS15 RPS15A RPS16 RPS17 RPS18 RPS19 RPS20 RPS21 RPS23 RPS24 RPS25 RPS27A RPS28 RPS29 RPS3 RPS3A RPS4X RPS5 RPS6 RPS7 RPS8 RPS9 RPTOR RRM1 RRM2 RRP12 RRP15 RRP7A RRP9 RRS1 RSL1D1 RSL24D1 RTF2 RUVBL1 RUVBL2 SACM1L SAE1 SAP30BP SARS1 SART1 SART3 SBDS SBNO1 SCAP SCFD1 SDAD1 SDE2 SEC13 SEC61A1 SEC61G SEH1L SEM1 SENP6 SEPHS2 SF1 SF3A1 SF3A2 SF3A3 SF3B1 SF3B2 SF3B3 SF3B4 SF3B5 SF3B6 SGO1 SIN3A SKP1 SLC35B1 SLC7A6OS SMC2 SMC3 SMC4 SMG5 SMNDC1 SMU1 SNAPC1 SNAPC3 SNAPC5 SNF8 SNRNP200 SNRNP25 SNRNP27 SNRNP35 SNRNP70 SNRPA1 SNRPB SNRPD1 SNRPD2 SNRPE SNRPF SNRPG SNU13 SNUPN SNW1 SOD1 SPC24 SPC25 SPCS3 SPDL1 SPOUT1 SPTLC1 SRBD1 SRCAP SRFBP1 SRP19 SRP54 SRP72 SRP9 SRSF1 SRSF11 SRSF2 SRSF3 SRSF7 SS18L2 SSB SSRP1 SSU72 STX5 SUPT16H SUPT5H SUPT6H SUPV3L1 SYF2 SYS1 TADA2A TAF6 TAF7 TANGO6 TARDBP TARS1 TBCD TBL3 TCP1 TFIP11 TFRC THAP1 THOC2 THOC3 THOC5 TICRR TIMELESS TINF2 TIPIN TNPO3 TOMM22 TOMM40 TONSL TOP2A TOP3A TOPBP1 TPR TPT1 TPX2 TRAPPC1 TRAPPC11 TRAPPC3 TRAPPC8 TRIAP1 TRMT112 TRMT5 TRNT1 TRRAP TSEN54 TSG101 TSLIG1 TSR1 TSR2 TTC1 TTC27 TTF2 TUBA1B TUBB TUBG1 TUBGCP3 TUBGCP4 TUBGCP5 TUT1 TXN TXNL4A TYMS U2AF1 U2SURP UBA1 UBA2 UBA52 UBE2D3 UBE2H UBE2I UBE2L3 UBE2M UBE2N UBL5 UBTF UFD1 UPF2 URI1 USP37 USP39 USP7 USPL1 UTP15 UTP18 UTP20 UTP25 UTP4 UTP6 UXT VARS1 VCP VDAC1 VIRMA VMP1 VPS25 VPS28 WARS1 WDHD1 WDR1 WDR12 WDR3 WDR33 WDR43 WDR46 WDR5 WDR55 WDR74 WDR75 WDR77 WDR82 WEE1 XAB2 XPO1 XRCC5 XRCC6 XRN2 YAE1 YARS1 YBX1 YEATS2 YEATS4 YJU2 YKT6 YPEL5 YRDC ZBTB11 ZMAT2 ZNF492 ZNHIT2 ZPR1

Column: CAS-116-2317-s002.xlsx-Table_S1_Gene_Effect-Unnamed_16
Genes (890): AAMP AARS1 ABCB7 ABCE1 ABT1 ACO2 ACTL6A ACTR10 ACTR1A ACTR2 AFG2B AHCTF1 AIRIM AK6 ALDOA ALG1 ALG11 ALG2 ANAPC1 ANAPC10 ANAPC11 ANAPC5 ANKLE2 AP2M1 AP2S1 ARFRP1 ARGLU1 ARIH1 ARL2 ARMC7 ATP2A2 ATP5MF ATP6AP2 ATP6V0C ATP6V0D1 ATP6V1A ATP6V1B2 ATP6V1C1 ATP6V1D ATP6V1E1 ATP6V1F ATP6V1G1 ATR ATRIP AURKA AURKB BANF1 BAP1 BCAS2 BDP1 BIRC5 BLTP2 BOP1 BRF1 BRF2 BUB3 BUD23 BUD31 BYSL CARS1 CCNA2 CCND1 CCNH CCNK CCT2 CCT3 CCT4 CCT5 CCT6A CCT7 CDAN1 CDC123 CDC16 CDC20 CDC23 CDC27 CDC37 CDC45 CDC5L CDC6 CDC7 CDC73 CDCA5 CDCA8 CDIN1 CDK1 CDK7 CDK9 CDT1 CENATAC CENPK CENPN CENPW CEP192 CFAP298 CHAF1B CHEK1 CHMP2A CHMP4B CHMP6 CIAO1 CIAO2B CIAO3 CIAPIN1 CINP CKAP5 CLNS1A CLP1 CLTC COPA COPB1 COPB2 COPG1 COPS2 COPS4 COPS5 COPS6 COPS8 COPZ1 CPSF1 CPSF2 CPSF3 CPSF4 CRCP CRNKL1 CSE1L CSNK2B CSTF1 CSTF3 CTCF CTDP1 CTNNBL1 CTR9 DAD1 DARS1 DBR1 DCLRE1B DCTN2 DCTN4 DCTN5 DCTN6 DDB1 DDOST DDX10 DDX18 DDX19A DDX20 DDX21 DDX24 DDX27 DDX41 DDX47 DDX49 DDX51 DDX54 DDX55 DDX56 DDX59 DHDDS DHPS DHX15 DHX16 DHX33 DHX37 DHX8 DHX9 DIMT1 DIS3 DKC1 DMAP1 DNAJA3 DNAJC17 DNAJC9 DNM2 DNMT1 DONSON DPAGT1 DTL DTYMK DUT DYNC1H1 DYNC1I2 DYNLL1 DYNLRB1 ECD EEF1A1 EEF1G EEF2 EFTUD2 EIF1 EIF1AD EIF2B2 EIF2B3 EIF2B4 EIF2S1 EIF2S2 EIF2S3 EIF3A EIF3B EIF3D EIF3E EIF3F EIF3G EIF3I EIF4A3 EIF4E EIF5 EIF5A EIF6 ELAC2 ELL ELOB ELP1 ELP3 ELP5 ELP6 EMC3 EPRS1 ERCC3 ERH ESPL1 ETF1 EWSR1 EXOC3 EXOSC2 EXOSC3 EXOSC4 EXOSC6 EXOSC7 EXOSC8 FARSB FAU FCF1 FDX2 FECH FEN1 FERMT2 FIP1L1 FSAF1 FURIN FXN GAPDH GARS1 GEMIN5 GFER GGPS1 GINS1 GINS2 GINS3 GINS4 GLRX3 GMPPB GNL3 GOSR2 GPKOW GPN1 GPN2 GPN3 GPS1 GPX4 GRB2 GRPEL1 GTF2B GTF2E1 GTF2E2 GTF2H3 GTF3A GTF3C1 GTF3C2 GTF3C5 GTPBP4 GUK1 H2AC15 H2BC11 H2BC15 H2BC4 H2BC6 HAUS1 HAUS4 HAUS5 HAUS6 HCFC1 HDAC3 HEATR1 HINFP HMGCS1 HNRNPH1 HNRNPK HNRNPL HSPA9 HSPD1 HSPE1 HYOU1 IARS1 ICE1 IGBP1 IK ILF2 IMP3 INTS11 INTS3 INTS4 INTS7 INTS9 IPO13 IPO9 ISCU ISG20L2 ITGB1 KANSL2 KANSL3 KARS1 KAT8 KDM2A KIF11 KIF18A KIF23 KPNB1 KRR1 KTI12 LARS1 LAS1L LCE2C LETM1 LONP1 LRR1 LSM11 LSM2 LSM3 LSM4 LSM5 LSM6 LSM7 LSM8 LTO1 LTV1 LUC7L3 LYRM4 MAD2L1 MAD2L2 MAK16 MARS1 MASTL MAT2A MCM2 MCM3 MCM3AP MCM4 MCM5 MCM7 MDN1 MED11 MED14 MED20 MED22 MED28 MED30 MED31 MED4 MED6 MEPCE METTL16 MFAP1 MMS19 MMS22L MPHOSPH10 MRPL45 MRPL57 MRTO4 MT1E MTOR MTREX MYC MZT1 NAA15 NAA50 NACA NAPA NARS1 NAT10 NCAPD2 NCAPD3 NCAPG NCAPH NCBP1 NCBP2 NDC80 NDOR1 NDUFAB1 NEDD1 NEDD8 NELFA NELFB NFS1 NIFK NIP7 NKAP NLE1 NMT1 NOB1 NOL10 NOL11 NOL6 NOL9 NOP16 NOP56 NOP58 NPAT NPLOC4 NRDE2 NRF1 NSA2 NSF NSL1 NSMCE1 NSMCE3 NUBP1 NUBP2 NUDT21 NUF2 NUP133 NUP205 NUP214 NUP85 NUP88 NUP93 NUS1 NUTF2 NVL OGT ORC6 OSGEP PABPC1 PABPN1 PAFAH1B1 PAK1IP1 PAM16 PCBP1 PCBP2 PCF11 PCID2 PCNA PCYT1A PDCD2 PDRG1 PELP1 PES1 PFDN2 PFDN6 PGD PGK1 PHB1 PHB2 PHF5A PKM PLK1 PLK4 PLRG1 PMF1 PMPCA PMPCB PNO1 POLA2 POLD1 POLD2 POLD3 POLE POLE2 POLR1A POLR1B POLR1C POLR1F POLR2B POLR2C POLR2D POLR2E POLR2F POLR2G POLR2H POLR2I POLR2L POLR3A POLR3B POLR3C POLR3F POLR3H POLR3K POP5 PPA1 PPAN PPIL2 PPP1CB PPP1R10 PPP1R11 PPP1R12A PPP1R8 PPP4C PPWD1 PREB PRELID1 PRIM1 PRMT1 PRMT5 PRPF19 PRPF31 PRPF38A PRPF38B PRPF4 PRPF8 PSMA1 PSMA2 PSMA3 PSMA4 PSMA5 PSMA6 PSMA7 PSMB1 PSMB2 PSMB3 PSMB4 PSMB5 PSMB6 PSMB7 PSMC2 PSMC5 PSMC6 PSMD11 PSMD12 PSMD13 PSMD14 PSMD2 PSMD3 PSMD4 PSMD6 PSMD7 PSMG3 PSMG4 PTPMT1 PTPN23 PUF60 PWP2 QARS1 RABGGTA RABGGTB RACGAP1 RACK1 RAD17 RAD21 RAD51 RAE1 RAN RANGAP1 RBBP4 RBBP5 RBBP6 RBM14 RBM17 RBM22 RBM25 RBM39 RBM8A RBMX RBX1 RCC1 REV3L RFC2 RFC3 RFC4 RFC5 RFT1 RINT1 RIOK2 RMP64 RNGTT RNMT RNPC3 RPA1 RPA2 RPA3 RPAIN RPAP1 RPAP2 RPF2 RPL10A RPL11 RPL12 RPL13 RPL13A RPL14 RPL15 RPL17 RPL18 RPL18A RPL19 RPL21 RPL23 RPL23A RPL24 RPL26 RPL27 RPL27A RPL3 RPL30 RPL31 RPL32 RPL35 RPL35A RPL36 RPL36A RPL37 RPL37A RPL38 RPL4 RPL5 RPL6 RPL7 RPL7A RPL7L1 RPL8 RPLP0 RPLP1 RPLP2 RPN1 RPP21 RPP30 RPS10 RPS11 RPS12 RPS13 RPS14 RPS15 RPS15A RPS16 RPS18 RPS19 RPS2 RPS20 RPS23 RPS24 RPS27A RPS29 RPS3 RPS4X RPS5 RPS6 RPS7 RPS8 RPS9 RPSA RPTOR RRM1 RRM2 RRN3 RRP12 RRP9 RRS1 RSL1D1 RTCB RTEL1 RTF2 RUVBL1 RUVBL2 SACM1L SAE1 SAP18 SAP30BP SARS1 SART1 SART3 SBDS SBNO1 SDE2 SEC13 SEC61A1 SEC61G SEM1 SENP6 SETD1A SF1 SF3A1 SF3A2 SF3A3 SF3B1 SF3B2 SF3B3 SF3B4 SF3B5 SF3B6 SFPQ SFSWAP SGO1 SIN3A SKP1 SLC35B1 SLC39A7 SLC7A6OS SLU7 SMARCB1 SMARCE1 SMC1A SMC3 SMC4 SMC5 SMC6 SMG5 SMG6 SMU1 SNAPC1 SNAPC2 SNAPC3 SNAPC4 SNAPC5 SNF8 SNRNP200 SNRNP25 SNRNP27 SNRNP35 SNRPA1 SNRPB SNRPD1 SNRPD2 SNRPD3 SNRPF SNU13 SNW1 SOCS3 SOD1 SOD2 SPC24 SPCS2 SPCS3 SPDL1 SPOUT1 SPRTN SRBD1 SRCAP SRP14 SRP19 SRP54 SRP72 SRP9 SRRT SRSF1 SRSF11 SRSF2 SRSF3 SRSF7 SS18L2 SSRP1 SSU72 STX5 SUPT16H SUPT5H SUPT6H SYMPK SYS1 TAF1 TAF6 TAF8 TANGO6 TARS1 TBCB TBCD TCP1 THAP1 THG1L THOC1 THOC2 THOC3 THOC5 THOC7 TICRR TIMELESS TIMM10 TIMM22 TINF2 TNPO3 TOMM22 TOMM40 TONSL TOP1 TOP2A TOP3A TOPBP1 TP53RK TPR TPT1 TRAIP TRAPPC1 TRAPPC3 TRAPPC5 TRAPPC8 TRIAP1 TRMT112 TRMT5 TRNT1 TRRAP TSEN54 TSLIG1 TSR1 TSR2 TTC1 TTC27 TTF2 TTI1 TUBG1 TUBGCP2 TUBGCP3 TUBGCP4 TUBGCP5 TUBGCP6 TUT1 TXN TXNL4A TXNL4B U2AF1 U2AF2 U2SURP UBA1 UBA2 UBA3 UBA52 UBE2I UBE2M UBE2N UBL5 UBTF UFD1 UPF1 UPF2 URB1 URB2 URI1 UROD USP36 USP39 USP5 USPL1 UTP15 UTP20 UTP23 UTP25 UTP4 UTP6 UXT VARS1 VCP VIRMA VMA12 VMA22 VMP1 VPS13D VPS25 VPS28 VPS36 VPS52 VRK1 WARS1 WDHD1 WDR12 WDR18 WDR3 WDR33 WDR36 WDR43 WDR5 WDR55 WDR7 WDR70 WDR74 WDR75 WDR77 WDR82 WEE1 XAB2 XPO1 XRCC5 XRCC6 XRN2 YARS1 YARS2 YBX1 YJU2 YKT6 YRDC ZBTB11 ZBTB35 ZMAT2 ZNHIT2 ZPR1

Column: CAS-116-2317-s002.xlsx-Table_S1_Gene_Effect-Unnamed_18
Genes (864): AAMP AARS1 ABCB7 ABCE1 ACTL6A ACTR10 ACTR6 ADSL AFG2B AIRIM AK6 ALDOA ALG2 ALYREF ANAPC1 ANAPC10 ANAPC11 ANAPC5 ANKLE2 AP2M1 AP2S1 AQR ARCN1 ARFRP1 ARGLU1 ARIH1 ARL1 ARL2 ARMC7 ATL2 ATP1A1 ATP2A2 ATP5MF ATP6V0B ATP6V0C ATP6V0D1 ATP6V1A ATP6V1B2 ATP6V1C1 ATP6V1D ATP6V1E1 ATP6V1G1 ATR AURKB BANF1 BANP BCAS2 BCL2L1 BIRC5 BMS1 BPTF BRF2 BRIX1 BUB3 BUD23 BUD31 BYSL CACTIN CARS1 CCDC174 CCNA2 CCNB1 CCNH CCNK CCT2 CCT3 CCT4 CCT5 CCT6A CCT7 CCT8 CDC123 CDC16 CDC20 CDC23 CDC27 CDC37 CDC42 CDC45 CDC5L CDC7 CDC73 CDCA8 CDK1 CDK4 CDK7 CDK9 CDT1 CENATAC CENPC CENPE CENPK CENPN CENPW CFAP298 CHAF1A CHAF1B CHD4 CHEK1 CHERP CHMP2A CHMP4B CHMP6 CIAO1 CIAO2B CIAO3 CIAPIN1 CINP CIT CKAP5 CLNS1A CLP1 CLTC COG3 COPA COPB1 COPB2 COPE COPS2 COPS4 COPS5 COPS6 COPS8 COPZ1 CPSF1 CPSF2 CPSF3 CPSF4 CRNKL1 CSE1L CSTF3 CTCF CTDP1 CTNNBL1 CUL2 CUL3 CWC22 DAD1 DARS1 DCTN5 DCTN6 DDB1 DDX10 DDX18 DDX19A DDX21 DDX23 DDX39B DDX41 DDX42 DDX47 DDX49 DDX54 DDX55 DDX56 DDX59 DHDDS DHX15 DHX16 DHX37 DHX8 DHX9 DMAP1 DNAJC17 DNAJC8 DNAJC9 DNM2 DONSON DPAGT1 DPH3 DTL DTYMK DUT DYNC1H1 DYNC1I2 DYNLL1 DYNLRB1 EAPP EBNA1BP2 ECD ECT2 EEF1A1 EEF1G EEF2 EFL1 EFTUD2 EIF1 EIF1AX EIF2B2 EIF2B4 EIF2S1 EIF2S2 EIF2S3 EIF3A EIF3B EIF3D EIF3E EIF3F EIF3G EIF3H EIF3I EIF3M EIF4A1 EIF4A3 EIF4E EIF4G2 EIF5 EIF5A EIF6 ELL ELOB ELOC ELP5 EMC7 EP400 EPRS1 ERCC3 ERH ESPL1 ESS2 ETF1 EWSR1 EXOC1 EXOC5 EXOC8 EXOSC2 EXOSC4 EXOSC6 EXOSC8 FAM133B FARSA FARSB FAU FBXO5 FBXW11 FDPS FDX2 FECH FEN1 FIP1L1 FLI1 FURIN GABPA GAPDH GARS1 GEMIN5 GET3 GGPS1 GGTLC2 GINS1 GINS2 GMPS GPN1 GPN2 GPN3 GPS1 GPX4 GRPEL1 GTF2A2 GTF2B GTF2E2 GTF2H3 GTF3A GTF3C1 GTF3C2 GTPBP4 GUK1 H2AC12 H2AC15 H2AC16 H2AC17 H2AC20 H2AC6 H2AX H2BC11 H2BC15 H2BC4 H2BC6 HARS1 HAUS1 HAUS3 HAUS4 HAUS5 HAUS8 HCFC1 HEATR1 HINFP HMGCS1 HNRNPC HNRNPH1 HNRNPK HNRNPL HNRNPU HSP90B1 HSPA5 HSPA9 HSPD1 HSPE1 HYOU1 IARS1 ICE1 IGBP1 IGF1R IK INCENP INTS1 INTS11 INTS3 INTS4 INTS5 INTS7 INTS8 INTS9 IPO11 IPO13 IREB2 ISCU JMJD6 KANSL1 KANSL2 KARS1 KAT8 KIF11 KIF23 KIN KPNB1 KRTAP4-11 KRTAP4-2 LARS1 LCE1F LCE2A LCE2C LCE5A LIN52 LRR1 LSM2 LSM3 LSM4 LSM5 LSM6 LSM7 LSM8 LTO1 LUC7L3 LYRM4 MAD2L1 MAD2L2 MAGOH MAK16 MARS1 MASTL MAT2A MCL1 MCM2 MCM3AP MCM5 MCM6 MCM7 MDN1 MED11 MED14 MED17 MED20 MED22 MED27 MED28 MED30 MED4 MED6 MEPCE METTL16 MFAP1 MIS12 MMS19 MMS22L MPHOSPH10 MT1E MTOR MTREX MVD MYC MZT1 NAA50 NACA NAPA NARS1 NCAPD2 NCAPG NCAPH NCBP1 NCBP2 NDC80 NDOR1 NEDD1 NEDD8 NFS1 NIFK NIP7 NMD3 NMT1 NOP56 NOP58 NRDE2 NRF1 NSA2 NSF NUBP1 NUDT21 NUF2 NUP133 NUP155 NUP160 NUP205 NUP214 NUP50 NUP54 NUP85 NUP88 NUP93 NUP98 NUS1 NUTF2 NXF1 OGT ORC6 OSGEP PABPN1 PAFAH1B1 PAICS PAK1IP1 PAM16 PCBP1 PCBP2 PCID2 PCNA PDCD2 PDCD6IP PDRG1 PFDN2 PFDN6 PGD PHAX PHB1 PHB2 PHF5A PKM PLK1 PLRG1 PMF1 PMPCA PMPCB PNN POLA2 POLD1 POLD2 POLD3 POLE POLR1C POLR1F POLR2B POLR2C POLR2D POLR2E POLR2F POLR2H POLR2I POLR2L POLR3A POLR3B POMP POP4 POP5 POTEI PPIL2 PPP1CB PPP1R10 PPP1R12A PPP1R7 PPP1R8 PPP2R1A PPP4C PPWD1 PRC1 PREB PRELID1 PRELID3B PRIM1 PRMT1 PRPF19 PRPF31 PRPF38A PRPF38B PRPF40A PRPF6 PRPF8 PSMA1 PSMA2 PSMA3 PSMA5 PSMA6 PSMA7 PSMB1 PSMB2 PSMB3 PSMB4 PSMB5 PSMB6 PSMC2 PSMC3 PSMC4 PSMC5 PSMC6 PSMD1 PSMD11 PSMD12 PSMD14 PSMD2 PSMD3 PSMD4 PSMD6 PSMD7 PSMG4 PTPN23 PUF60 QARS1 RABGGTA RABGGTB RACGAP1 RACK1 RAD1 RAD17 RAD21 RAD51 RAD51C RAD9A RAE1 RAN RBBP4 RBBP5 RBBP6 RBM17 RBM22 RBM25 RBM39 RBM48 RBM8A RBMX RBX1 RCC1 REV3L RFC2 RFC3 RFC4 RFC5 RFWD3 RHEB RIC1 RINT1 RIOK1 RNF168 RNF20 RNF8 RNGTT RNPC3 RNPS1 RPA1 RPA2 RPA3 RPAIN RPAP1 RPE RPF2 RPL10A RPL11 RPL12 RPL13 RPL13A RPL14 RPL15 RPL17 RPL18 RPL18A RPL19 RPL21 RPL22 RPL23 RPL23A RPL24 RPL26 RPL27 RPL27A RPL3 RPL30 RPL31 RPL32 RPL35 RPL35A RPL36 RPL36A RPL37 RPL37A RPL4 RPL5 RPL6 RPL7 RPL7A RPL7L1 RPL8 RPLP0 RPLP1 RPLP2 RPS10 RPS11 RPS12 RPS15 RPS15A RPS16 RPS18 RPS19 RPS2 RPS20 RPS21 RPS23 RPS24 RPS27A RPS29 RPS3 RPS4X RPS5 RPS6 RPS7 RPS8 RPS9 RPSA RRM1 RRM2 RRN3 RRP12 RSL1D1 RTEL1 RTF2 RUVBL1 RUVBL2 SACM1L SAE1 SAP18 SAP30BP SAR1A SARS1 SART1 SART3 SBDS SBNO1 SCFD1 SDE2 SEC13 SEC61A1 SEC61G SEM1 SENP6 SETD1A SF1 SF3A1 SF3A2 SF3A3 SF3B1 SF3B2 SF3B3 SF3B4 SF3B5 SF3B6 SFPQ SIN3A SKA2 SKIC8 SKP1 SLC35B1 SLC39A7 SLC7A6OS SLU7 SMARCB1 SMC1A SMC2 SMC3 SMC4 SMC5 SMC6 SMG6 SMNDC1 SMU1 SNAPC1 SNAPC2 SNAPC3 SNAPC4 SNAPC5 SNF8 SNRNP200 SNRNP25 SNRNP27 SNRNP35 SNRNP70 SNRPA1 SNRPB SNRPD1 SNRPD2 SNRPD3 SNRPF SNU13 SNW1 SOD1 SON SPC24 SPC25 SPCS3 SPDL1 SPOUT1 SRBD1 SRP19 SRP54 SRP72 SRRT SRSF1 SRSF11 SRSF2 SRSF3 SRSF7 SS18L2 SSU72 STAG1 STN1 STX18 STX5 SUDS3 SUGT1 SUPT16H SUPT6H SYF2 SYMPK SYS1 TAF6 TANGO6 TARDBP TARS1 TBCA TCP1 TFRC THAP1 THOC1 THOC2 THOC3 THOC5 THOC7 TICRR TIMELESS TIMM10 TIMM23 TINF2 TMED10 TMED2 TNPO3 TOMM40 TONSL TOP2A TOP3A TOPBP1 TPR TPT1 TPX2 TRAIP TRAPPC1 TRAPPC11 TRAPPC13 TRAPPC3 TRAPPC4 TRAPPC5 TRAPPC8 TRIAP1 TRMT112 TRNT1 TRRAP TSG101 TTC27 TTI1 TUBA1B TUBB TUBG1 TUBGCP2 TUBGCP3 TUBGCP4 TUBGCP5 TUBGCP6 TUT1 TXN TXNL4A TYMS U2AF1 U2AF2 U2SURP UBA2 UBA52 UBE2D3 UBE2I UBE2L3 UBE2M UBE2N UBL5 UFD1 UPF1 UPF2 URI1 UROD USP10 USP39 USP5 USP7 USPL1 UTP15 UTP4 UXT VARS1 VCP VDAC1 VIRMA VMP1 VPS25 VPS28 VRK1 WARS1 WBP11 WDHD1 WDR12 WDR3 WDR33 WDR36 WDR43 WDR5 WDR7 WDR70 WDR74 WDR75 WDR77 WDR82 WEE1 WTAP XAB2 XPO1 XRCC3 XRCC5 XRCC6 YAE1 YARS1 YBX1 YJU2 YKT6 YRDC YWHAZ YY1 ZBTB11 ZBTB35 ZMAT2 ZNF207 ZNF492 ZNHIT2 ZPR1

Column: CAS-116-2317-s002.xlsx-Table_S1_Gene_Effect-Unnamed_20
Genes (915): AAMP AARS1 ABCB7 ABCE1 ABCF1 ACO2 ACTL6A ACTR10 ACTR1A ADSL AFG2A AFG2B AFG3L2 AHCTF1 AHCY AIRIM AK6 AKIRIN2 ALDOA ALG11 ALG2 ALYREF ANAPC1 ANAPC10 ANAPC11 ANAPC4 ANAPC5 ANKLE2 AP2M1 AQR ARCN1 ARIH1 ARL2 ARMC7 ATIC ATP2A2 ATP6V0B ATP6V0C ATP6V0D1 ATP6V1A ATP6V1B2 ATP6V1C1 ATP6V1E1 ATP6V1F ATR AURKA AURKB BANF1 BCAS2 BIRC5 BMS1 BOP1 BRD4 BRF1 BRF2 BRIX1 BUB1B BUB3 BUD13 BUD23 BUD31 BYSL CAPZB CARS1 CCNA2 CCND1 CCNH CCNK CCT2 CCT3 CCT4 CCT5 CCT6A CCT7 CCT8 CDAN1 CDC123 CDC16 CDC20 CDC23 CDC27 CDC37 CDC42 CDC45 CDC5L CDC6 CDC7 CDC73 CDCA5 CDCA8 CDK1 CDK4 CDK7 CDK9 CDT1 CEBPZ CENATAC CENPC CENPK CENPN CENPW CFAP20 CFAP298 CFL1 CHAF1B CHCHD4 CHD4 CHEK1 CHMP2A CHMP4B CHMP6 CHORDC1 CIAO1 CIAO2B CIAO3 CIAPIN1 CINP CITED2 CKAP5 CLNS1A CLP1 CLSPN CNOT3 COPA COPB1 COPB2 COPE COPS2 COPS4 COPS5 COPS6 COPZ1 COX17 CPSF1 CPSF2 CPSF3 CPSF4 CRCP CRNKL1 CSE1L CSNK1A1 CSNK2B CSTF3 CTCF CTDP1 CTR9 CUL2 CWC22 DAD1 DARS1 DBF4 DBR1 DCLRE1B DCTN2 DCTN5 DCTN6 DDB1 DDOST DDX10 DDX18 DDX19A DDX20 DDX21 DDX23 DDX27 DDX41 DDX46 DDX47 DDX49 DDX54 DDX56 DDX59 DENR DHDDS DHFR DHODH DHX15 DHX16 DHX33 DHX37 DHX8 DHX9 DIMT1 DKC1 DMAP1 DNAJC9 DNM2 DONSON DPAGT1 DTL DTYMK DUT DYNC1H1 DYNC1I2 DYNLRB1 EBNA1BP2 ECD EEF1B2 EEF1G EEF2 EFTUD2 EIF1AD EIF1AX EIF2B2 EIF2B3 EIF2B4 EIF2B5 EIF2S1 EIF2S2 EIF2S3 EIF3A EIF3B EIF3D EIF3E EIF3F EIF3G EIF3H EIF3I EIF3M EIF4A1 EIF4A3 EIF4B EIF4E EIF4G1 EIF5 EIF5A EIF6 ELL ELOC ELP1 ELP5 EPRS1 ERCC3 ERH ESPL1 ETF1 EWSR1 EXOSC3 EXOSC4 EXOSC6 EXOSC7 EXOSC8 EXOSC9 FARSB FAU FBXO5 FCF1 FDPS FEN1 FIP1L1 FOXD4 FTSJ3 GABPA GAPDH GARS1 GEMIN5 GEMIN6 GGPS1 GINS1 GINS2 GINS4 GMPS GNB1L GNL2 GNL3 GNL3L GPKOW GPN1 GPN2 GPN3 GRPEL1 GSPT1 GTF2A2 GTF2B GTF2E1 GTF2E2 GTF3A GTPBP4 GUK1 H2AC15 H2BC11 H2BC13 H2BC4 H2BC6 H2BC9 H3-3A HARS1 HAUS1 HAUS3 HAUS4 HAUS5 HAUS6 HAUS7 HAUS8 HCFC1 HEATR1 HINFP HMGCS1 HNRNPC HNRNPK HNRNPL HOXB13 HOXD13 HSPA9 HSPD1 HSPE1 HYOU1 IARS1 IFITM3 IGBP1 IK IMP3 IMP4 IMPDH2 INCENP INTS11 INTS3 INTS7 INTS8 INTS9 IPO11 IPO13 IPO7 IRS2 ISCU ISG20L2 ISY1 KANSL1 KANSL2 KANSL3 KARS1 KAT8 KIF11 KIF18A KIF23 KIN KPNB1 KRI1 KRTAP4-2 LARS1 LAS1L LRR1 LRRC37A3 LSM2 LSM3 LSM4 LSM5 LSM6 LSM7 LSM8 LTO1 LTV1 LUC7L3 LYRM4 MAD2L1 MAD2L2 MAK16 MARS1 MASTL MAT2A MCL1 MCM2 MCM3AP MCM4 MCM5 MCM6 MCM7 MDM2 MDN1 MED11 MED14 MED15 MED17 MED18 MED20 MED27 MED28 MED30 MED31 MED4 MED6 MED7 METTL14 METTL16 MFAP1 MICOS10 MIS12 MIS18BP1 MMS22L MNAT1 MPHOSPH6 MRTO4 MTBP MTOR MTREX MYC MZT1 NAA10 NAA15 NAA50 NACA NAMPT NAPA NARS1 NAT10 NCAPD2 NCAPD3 NCAPG NCAPG2 NCAPH NCAPH2 NCBP1 NCBP2 NDC80 NEDD1 NEDD8 NFS1 NHP2 NIFK NIP7 NKAP NMD3 NMT1 NOB1 NOC4L NOL7 NOL9 NOP10 NOP16 NOP2 NOP56 NOP58 NOP9 NPAT NPLOC4 NRDE2 NRF1 NSA2 NSF NSL1 NUBP1 NUDT21 NUF2 NUP133 NUP155 NUP160 NUP205 NUP214 NUP43 NUP85 NUP88 NUP93 NUS1 NUTF2 NVL OGT OIP5 ORC1 ORC6 OSGEP PABPC1 PABPN1 PAFAH1B1 PAK1IP1 PAXBP1 PCBP1 PCBP2 PCF11 PCID2 PCNA PCYT1A PDCD11 PDCD2 PDPK1 PDRG1 PELO PELP1 PFDN1 PFDN2 PFDN6 PGD PGK1 PHAX PHB1 PHB2 PHF5A PKMYT1 PLK1 PLK4 PLRG1 PMF1 PMPCA PMPCB PNN POLA2 POLD1 POLD2 POLD3 POLE POLE2 POLR1B POLR1C POLR1F POLR2B POLR2C POLR2D POLR2F POLR2G POLR2H POLR2I POLR2K POLR2L POLR3A POLR3B POLR3C POLR3F POLR3H POLR3K POP1 POP4 POP5 PPA1 PPAN PPIA PPIL2 PPIL4 PPP1CB PPP1R12A PPP2CA PPP2R1A PPP4C PPWD1 PRC1 PREB PRELID1 PRELID3B PRIM1 PRMT1 PRMT5 PRPF19 PRPF31 PRPF38A PRPF38B PRPF4 PRPF40A PRPF6 PRPF8 PSMA1 PSMA2 PSMA3 PSMA4 PSMA5 PSMA6 PSMA7 PSMB1 PSMB2 PSMB3 PSMB4 PSMB5 PSMB7 PSMC1 PSMC2 PSMC3 PSMC4 PSMC5 PSMC6 PSMD11 PSMD12 PSMD13 PSMD14 PSMD2 PSMD3 PSMD6 PSMD7 PSMG3 PSMG4 PUF60 PWP2 PYROXD1 QARS1 RABGGTA RABGGTB RACGAP1 RACK1 RAD17 RAD21 RAD51 RAE1 RAN RANGAP1 RBBP4 RBBP5 RBBP6 RBBP8 RBM14 RBM17 RBM22 RBM39 RBMX RBX1 RCC1 RCL1 RFC2 RFC3 RFC4 RFC5 RIOK1 RMP64 RNF113A RNGTT RNPC3 RPA1 RPA2 RPA3 RPAP1 RPAP2 RPE RPF1 RPF2 RPL10A RPL11 RPL12 RPL13 RPL14 RPL17 RPL18 RPL18A RPL19 RPL23 RPL24 RPL26 RPL27 RPL27A RPL28 RPL3 RPL30 RPL31 RPL32 RPL35 RPL36 RPL36AL RPL37 RPL37A RPL38 RPL4 RPL5 RPL7 RPL7A RPL8 RPL9 RPLP0 RPLP1 RPLP2 RPN1 RPP14 RPP21 RPP30 RPP38 RPP40 RPS11 RPS12 RPS13 RPS14 RPS15 RPS15A RPS16 RPS17 RPS18 RPS19 RPS20 RPS21 RPS23 RPS24 RPS25 RPS27A RPS28 RPS29 RPS3 RPS3A RPS4X RPS5 RPS6 RPS7 RPS8 RPS9 RRM1 RRM2 RRP1 RRP12 RRP7A RSL1D1 RSL24D1 RTF2 RUVBL1 RUVBL2 SACM1L SAE1 SAP18 SAP30BP SARS1 SART1 SART3 SBDS SBNO1 SCFD1 SDAD1 SDE2 SDHD SEC13 SEC61A1 SEC61G SEH1L SEM1 SENP6 SEPHS2 SEPSECS SF1 SF3A1 SF3A2 SF3A3 SF3B1 SF3B2 SF3B3 SF3B4 SF3B5 SF3B6 SFPQ SIN3A SKA3 SKP1 SLC35B1 SLU7 SMC1A SMC2 SMC3 SMC4 SMG5 SMU1 SNAPC1 SNAPC3 SNAPC4 SNAPC5 SNF8 SNRNP200 SNRNP25 SNRNP27 SNRNP35 SNRNP70 SNRPA1 SNRPD1 SNRPD2 SNRPE SNRPF SNRPG SNU13 SNW1 SOD1 SPATA31A6 SPC24 SPC25 SPCS2 SPCS3 SPDL1 SPDYE1 SPOUT1 SPRTN SRBD1 SRFBP1 SRP14 SRP19 SRP54 SRP9 SRSF1 SRSF11 SRSF2 SRSF3 SRSF7 SS18L2 SSRP1 SSU72 STX18 STX5 SUPT16H SUPT5H SUPT6H SYMPK SYS1 TAF1C TAF1D TAF2 TAF6 TAMM41 TANGO6 TARS1 TBCB TBCC TBCD TBL3 TCP1 THAP1 THOC1 THOC2 THOC3 THOC7 TICRR TIMELESS TINF2 TLK2 TMA16 TNPO3 TOMM22 TOMM40 TONSL TOP2A TOP3A TOPBP1 TP53RK TPR TPT1 TRAPPC1 TRAPPC3 TRAPPC8 TRMT112 TRNT1 TRPM7 TRRAP TSG101 TSLIG1 TSR1 TSR2 TTC1 TTC27 TTF2 TTI2 TUBA1B TUBB TUBG1 TUBGCP3 TUBGCP4 TUBGCP5 TUT1 TXNL4A TYMS U2AF1 U2SURP UBA1 UBA2 UBA52 UBE2D3 UBE2I UBE2L3 UBE2M UBE2N UBL5 UBTF UFD1 UMPS UPF2 URB1 URI1 URM1 USP36 USP39 USP5 USP7 USPL1 UTP11 UTP15 UTP20 UTP23 UTP25 UTP4 UTP6 UXT VARS1 VBP1 VCP VIRMA VMP1 VPS25 VPS28 WARS1 WBP11 WDHD1 WDR1 WDR12 WDR18 WDR3 WDR33 WDR43 WDR46 WDR5 WDR55 WDR74 WDR75 WDR77 WEE1 XAB2 XPO1 XRCC3 XRCC5 XRCC6 YAE1 YARS1 YBX1 YJU2 YKT6 YPEL5 YRDC ZBTB11 ZFC3H1 ZMAT2 ZNHIT2 ZNHIT6 ZPR1
